Gene lists read by software from the paper's tables and supplementary files (Rummagene). Names were converted to human gene symbols, whatever the organism studied; row order is not kept.

Genes (8): AURKA, EZH2, DNMT1, DOT1L, KDM1A, SSRP1, BRD4, CDK9
Column: CAM4-13-e70082-s001.pdf-0-Target

Genes (6): DDIT4, OPRL1, CHAC1, SESN2, SLC7A5, SLC7A11
Column: CAM4-13-e70082-s001.pdf-1-Target_gene

Genes (31): ANKMY2, SESN2, GAB2, CEBPB, VEGFA, WDR4, DDIT4, DEPTOR, CCNG2, RIMKLB, CHAC1, YPEL2, RHEBL1, TPST1, HBP1, BNIP3L, SLC7A5, CLCN6, SLC3A2, PDE4B, NR4A2, HERPUD1, ADAMTS9, INSM1, SLC7A11, OPRL1, ING4, LONRF1, VLDLR, OCA2, SHMT2
Column: CAM4-13-e70082-s001.pdf-11-Gene

Genes (5): FUT1, C2, C6, C3, NES
Column: CAM4-13-e70082-s001.pdf-13-Database

Paper: PMC11538032
